Paper: PMC10316237
Source: Rummagene, which extracts columns of genes from supplementary tables. Genes are given as human symbols even where the study used another organism, and not in the table's order.

Column: 2022_281444_KARANTANOS_TABS3_SUPPL.xlsx-Sheet1-ABL1
Genes (7): CALR, STAG2, NPM1, PTPN11, KMT2A, GNAS, DNMT3A

Column: 2022_281444_KARANTANOS_TABS3_SUPPL.xlsx-Sheet1-ASXL1
Genes (7): KMT2D, IDH1, CBL, STAT3, EP300, RAD50, NRAS

Column: 2022_281444_KARANTANOS_TABS3_SUPPL.xlsx-Sheet1-ATM
Genes (7): CBLB, NSD1, KRAS, TET2, IDH2, RECQL4, ERBB2

Column: 2022_281444_KARANTANOS_TABS3_SUPPL.xlsx-Sheet1-ATRX
Genes (7): NUP98, TP53, RUNX1, IKZF1, MPL, CDKN2A, ETV6

Column: 2022_281444_KARANTANOS_TABS3_SUPPL.xlsx-Sheet1-BCOR
Genes (7): EZH2, SETBP1, JAK2, PDGFRA, NF1, CEBPA, U2AF1

Column: 2022_281444_KARANTANOS_TABS3_SUPPL.xlsx-Sheet1-BCORL1
Genes (7): PHF6, TP53, KDM2B, CREBBP, NLRP1, FLT3, SF3B1

Column: 2022_281444_KARANTANOS_TABS3_SUPPL.xlsx-Sheet1-BCORL2
Genes (7): NOTCH1, GATA1, PIGA, SOCS2, CCND2, ZRSR2, KDM6A

Column: 2022_281444_KARANTANOS_TABS3_SUPPL.xlsx-Sheet1-BRAF
Genes (6): GATA2, SRSF2, PTEN, CSF3R, KIT, NOTCH2
